Paper: PMC9256707
Source: Rummagene, which extracts columns of genes from supplementary tables. Genes are given as human symbols even where the study used another organism, and not in the table's order.

Column: 41398_2022_2029_MOESM6_ESM.docx-0-GenerefGene
Caption: four (DRD2, PDE4B, GRM5, and SLC6A9) were drug target genes for AUD treatment (Table **S6**)  Drug target genes
Genes (26): ALPL, CHAT, DRD2, EGF, EIF4E, ERBB4, ESR1, FGFR1, FLI1, GRIN2B, GRM5, GRM7, IL1RAP, LIFR, MAPT, METAP1, MFGE8, MTTP, NTN1, P2RY12, PDE4B, PREP, PTPRC, SLC6A9, TNKS, VEGFB

Column: 41398_2022_2029_MOESM2_ESM.docx-0-Gene
Caption: 858 (Table S1) and 675 (Table S3) variants were located within (410 genes, Table **S2**)  410 genes included in calculating PRSgene
Genes (355): AACS, ABL2, ACAP2, ACSM2B, ADAMTS3, ADCY10, ADCY7, ADGRA2, ADGRL3, ADH1B, ADH1C, ADH4, ADH5, ADHFE1, AGBL2, AK8, ALDH18A1, ALKBH5, ALPL, ANKK1, ANKRD10, ANKRD27, APH1B, ARIH2, ASB18, ASIC2, ATP2B1, ATP6V1C1, ATXN1, ATXN7L2, AXIN1, BACH2, BANK1, BBS9, BPIFB4, BRD7, BRMS1, BRPF1, CABIN1, CADM1, CADPS2, CALN1, CAMK2G, CARD10, CCDC83, CDCP1, CDH12, CDH18, CDH7, CHAT, CHD8, CHST10, CIMIP1, CLYBL, CMSS1, CNOT4, CNOT7, CNPY3, CNPY3-GNMT, CNTLN, CNTN2, CNTN4, COL21A1, COL23A1, COL8A1, CPT1B, CSMD1, CTTN, CYRIB, DCC, DDA1, DEMA1, DENND1A, DENND3, DESI2, DLG2, DNAH11, DNAH6, DNAJC3, DRD2, DSC3, DTD1, DUSP16, DZANK1, EEF1AKMT4, EFNA5, EGF, EHBP1, EIF3H, EIF4E, ELAPOR2, ELAVL2, ELL, ELMO1, ELOVL7, EPHA7, EPHB1, ERBB4, ERC2, ERCC8, ERI3, ERMARD, ESR1, EYS, F11R, FANCL, FBN2, FBXO40, FGFR1, FIBCD1, FILIP1L, FLI1, FNBP4, FNDC3B, FSTL4, FTO, GAB1, GABRG3, GALNT10, GALNTL6, GBE1, GEMIN4, GIGYF2, GJA3, GLIS3, GNG11, GNMT, GPANK1, GPR176, GRID2, GRIN2B, GRM5, GRM7, GTF2H1, HACE1, HEATR3, HELZ, HHLA2, HIVEP2, HLA-C, HNF1B, HOMER1, HS6ST3, IL1RAP, ILF3, INSYN1, IP6K3, IRF2BP1, ITPR3, JCAD, KCNJ13, KDM4B, KIAA0319, KIAA1549L, KLF17, KRI1, KRT78, KRTAP25-1, KSR2, LAD1, LARGE1, LARS2, LEF1, LIFR, LIMA1, LINC02210-CRHR1, LINGO2, LMCD1, LPP, LRP2, LSAMP, LY6G5B, MACROD1, MACROD2, MAGI2, MAN1A2, MAN1B1, MAP1S, MAPT, MCMBP, MED12L, METAP1, METTL15, MFGE8, MKRN2, MLN, MSRA, MTHFR, MTTP, MYH15, MYO15A, NARS2, NAV2, NEK7, NFAT5, NFATC1, NFIB, NKAIN2, NKAIN3, NLGN1, NMNAT2, NRXN2, NTM, NTN1, OPCML, OXR1, P2RY12, P4HTM, PBX1, PCMTD1, PCSK6, PDCD1LG2, PDE4B, PEX6, PHYKPL, PIBF1, PIEZO1, PITX2, PKHD1L1, PKN2, PLCB1, PLD5, PLXNA2, PNPO, PODXL, POLRMT, PRDM14, PREP, PREPL, PRKAR2A, PRKCI, PRKN, PRR5, PRRT1, PSMF1, PSORS1C1, PTGFRN, PTPDC1, PTPRC, PTPRF, PTPRG, PXDNL, RAC2, RAD9A, RARS2, RBFOX1, RGL1, RGS4, RGS6, RHNO1, RNF5, RPL24, RPS6KA5, RRP12, RSAD2, RSRC1, SALL1, SALL4, SAMSN1, SCN2A, SEC23B, SERINC5, SFMBT2, SLC12A5, SLC25A37, SLC2A13, SLC39A8, SLC44A1, SLC4A10, SLC5A6, SLC6A9, SLC9A9, SLCO4A1, SLCO6A1, SMYD3, SNX29, SNX6, SORCS1, SORT1, SP4, SPATA17, SPATA22, SPHKAP, SPON1, SPRED2, SSBP4, ST6GALNAC3, STAB2, STAT4, STK39, STON1, TBC1D1, TCF7L1, TCTN3, TEF, TENM2, TEP1, TLCD3A, TMEM108, TMEM132B, TMEM17, TMEM170B, TMEM178B, TMEM225, TMEM229B, TMEM260, TMEM68, TMPRSS5, TNKS, TNN, TNRC6A, TNXB, TRAPPC9, TRPC7, TRPM6, TSHZ3, TSNARE1, TSPAN15, TSPAN5, TTC12, TTN, TXNRD2, UGGT1, UGGT2, UMAD1, UNC79, UQCC2, USF1, USH2A, USP15, USP34, VEGFB, VPS37A, VPS53, VRK2, WDPCP, WDR27, WDR7, WWC1, WWP2, XKR4, YME1L1, ZBTB16, ZBTB37, ZC3H13, ZC3H7B, ZFPM2, ZMAT4, ZNF462, ZNF579, ZNF804A, ZNF804B, ZNF865, ZSWIM8, ZW10
